Paper: PMC9673021
Gene lists read by software from the paper's tables and supplementary files (Rummagene). Names were converted to human gene symbols, whatever the organism studied; row order is not kept.

Column: jamaoncol-e225218-s001.pdf-36-Unnamed_0
Caption: Data Sharing Statement: See **Supplement 3**  Trial Protocol  Click here for additional data file
Genes (12): COL4A2, GNPTAB, HR, ICOSLG, ID1, ERBB2, IL2, IFNA1, IDO1, TBCE, GHRH, ATP8A2
